Paper: PMC8397444
Gene lists read by software from the paper's tables and supplementary files (Rummagene). Names were converted to human gene symbols, whatever the organism studied; row order is not kept.

Column: Table_2.XLSX-Hi-C-Unnamed_6
Caption: in liver tissue, suggesting their potential role as cis-regulatory elements regulating target gene expression (**Supplementary Table 3**)  Click here for additional data file
Genes (46): ALOX5AP, SPATA45, GARIN4, LPGAT1, RXFP2, PPP2R5A, ANGEL2, SERTAD4, ATF3, MTMR12, KATNAL1, SLC7A1, NSL1, DTL, TRAF5, USPL1, UBE2L5, HHAT, PDS5B, CDH6, N4BP2L1, UTP25, MEDAG, PDZD2, BRCA2, GOLPH3, B3GLCT, UBL3, HSPH1, PACC1, ZAR1L, KCNH1, INTS7, NEK2, TATDN3, RPS6KC1, RD3, SLC30A1, VASH2, SYT14, N4BP2L2, DROSHA, HMGB1, MTUS2, C5orf22, BATF3

Column: Table_1.XLSX-rs34780238-Unnamed_6; Table_1.XLSX-rs34780238-Unnamed_7; Table_1.XLSX-rs3922904-Gene; Table_1.XLSX-rs3922904-Symbol; Table_1.XLSX-rs9579658-Gene; and 1 more
Caption: is an eQTL gene for SNP rs150857619 at locus 1q32.3 with FDR < 0.05 (**Supplementary Table 4**)  Click here for additional data file
Genes (8): USPL1, KATNAL1, ALOX5AP, UBL3, RXFP2, HSPH1, HMGB1, MEDAG

Column: Table_1.XLSX-rs75651594-Gene; Table_1.XLSX-rs75651594-Symbol
Caption: is an eQTL gene for SNP rs150857619 at locus 1q32.3 with FDR < 0.05 (**Supplementary Table 4**)  Click here for additional data file
Genes (15): DTL, FLVCR1, KCNH1, PACC1, VASH2, TRAF5, NEK2, INTS7, TATDN3, SLC30A1, RCOR3, ATF3, LPGAT1, NSL1, PPP2R5A

Column: Table_1.XLSX-rs142568263-Gene; Table_1.XLSX-rs142568263-Symbol
Caption: is an eQTL gene for SNP rs150857619 at locus 1q32.3 with FDR < 0.05 (**Supplementary Table 4**)  Click here for additional data file
Genes (13): DTL, KCNH1, NEK2, ATF3, TRAF5, SLC30A1, LPGAT1, RCOR3, BATF3, PACC1, NSL1, PPP2R5A, TATDN3

Column: Table_1.XLSX-rs148691694-Gene; Table_1.XLSX-rs148691694-Symbol
Caption: is an eQTL gene for SNP rs150857619 at locus 1q32.3 with FDR < 0.05 (**Supplementary Table 4**)  Click here for additional data file
Genes (12): ATF3, NENF, RCOR3, NEK2, SLC30A1, DTL, BATF3, TRAF5, PPP2R5A, LPGAT1, PACC1, KCNH1

Column: Table_1.XLSX-rs150857619-Gene; Table_1.XLSX-rs150857619-Symbol
Caption: is an eQTL gene for SNP rs150857619 at locus 1q32.3 with FDR < 0.05 (**Supplementary Table 4**)  Click here for additional data file
Genes (16): TATDN3, PPP2R5A, ATF3, LPGAT1, TRAF5, RCOR3, BATF3, FLVCR1, PACC1, NENF, KCNH1, NEK2, NSL1, SLC30A1, DTL, VASH2
